Paper: PMC12784584
Gene lists read by software from the paper's tables and supplementary files (Rummagene). Names were converted to human gene symbols, whatever the organism studied; row order is not kept.

Column: 40360_2025_Article_1082.nxml-Table_2-Name
Genes (9): PLK1, EGFR, MET, PTGS2, ESR1, MMP9, KDR, ABCB1, PARP1
